Paper: PMC8883701
Source: Rummagene, which extracts columns of genes from supplementary tables. Genes are given as human symbols even where the study used another organism, and not in the table's order.

Column: 13059_2022_2638_MOESM1_ESM.xlsx-Replicate_1-Gene_names
Caption: in cell culture (SILAC) to interrogate free RPA interactome. Quantitative mass spectrometry analysis of FLAG-RPA**1**  Additional file 1: Table S1. SILAC-based quantitative mass spectrometry analysis of RPA1-containing protein complexes
Genes (395): HLA-A UPF1 TRAFD1 SDHA CPS1 HNRNPU RPL18 SERBP1 ANK2 UACA APRT CCT7 HNRNPL DDX39A FARSA ELOB HNRNPA0 MED4 PSMA6 RFC4 PDE8B CFL1 CTPS1 LOC102724594 RPLP2 STUB1 PRDX6 CSDE1 RAB6B TMPO RPL34 DDX5 ZKSCAN8 NAP1L1 TAB3 UBR4 WDR77 CFAP53 PSMC3 HLA-C RPL32 PRPF19 RPL35 CLPB PSMD8 PSMB2 MAZ YWHAQ HSPB8 PSMD14 TXNDC12 SLC1A5 MVP DDB1 HNRNPF CYC1 RPL10A RPL13 PCBP2 SF3A3 HSPA1L C1QBP EIF4B EIF2S2 P4HA1 HNRNPUL1 SNRPD3 ANXA2 SF3B1 PSMC1 PCM1 RPA1 BAG5 EEF1A2 YBX1 SF3B2 STK38 RPS8 SPAG5 NME1 XRCC6 HSPA9 EEF2 PFKL NDUFA8 PSMC5 CCT2 PSMD7 COMMD9 BSG H2BC13 LMNA TRIM33 NSUN2 RPL30 RBM39 DARS1 ATP1A1 RFC2 MYCBP CCT6A RPL37A RPS15A CTSB PRKDC PRKAR1A CAD ALPL PRDX1 PPP6C RPL18A TFRC PSMD3 FASN HKDC1 SKP1 RPL17 RPL24 RPL10 PFKFB2 RPL8 OBI1 RUVBL1 SAE1 RPL36 RPS12 HNRNPCL4 RPS7 HSPA5 PCBP1 CALU PSMD11 RPS23 SLC25A1 FUS UQCRFS1 RPS10 CCDC61 LSM14A LMNB2 THRAP3 PSMC6 DNAJB8 MYH1 RPA2 MRE11 RPL27 HNRNPM PRPF8 SPATA7 DSTN RPS15 RPS20 MAP3K7 DYNC1H1 SLC25A6 TAB1 RPL27A HSPA6 RPS27A RPS27 CPNE1 SCYL2 SF3B3 P4HB KNSTRN JUP HNRNPAB MAGEA1 G6PD FAU SEC16A TUBA1B IVNS1ABP TTC1 TUBA1C ARHGEF2 SRSF3 SQSTM1 DNAJA4 TUBG2 RIOK1 PRPS1 BANF1 CRIP1 TUFM HSPH1 TUBB6 RPAIN HSP90AB1 RPL31 LTBP1 ABCE1 PRKACA RUVBL2 PSMC2 RPS26 DNAJA1 CHTF18 RBBP7 RPL38 CLNS1A RPLP1 PRRC2C HNRNPH1 HNRNPR HSPB1 ACTG1 NT5C2 PSMD5 AURKA PPM1B YWHAZ HNRNPA2B1 PHB1 CEP131 CCDC14 CCT4 CEP295 MCM5 KERA BAG3 RPL21 HSPD1 FLNA JAK1 RFC5 RPLP0 PFKFB3 RNH1 IGF2BP3 RPL6 PTS KIF11 RPS4X CEP72 PSMD6 LMNB1 PHGDH DNAJC7 RPS13 CEP78 AIFM1 ERH RPL12 CMBL KPNB1 RPL23A SBSN DNAJA2 PRKACB TARDBP RPL3 CNP PLEC ATP5F1B MCM7 ATP5F1A RPS14 PFKM RHOA PSMA4 RPA3 SPIN1 EDC4 MSH6 PGM3 DHX15 USP9X HSPA8 SLC2A1 SSBP1 BCLAF1 NAP1L4 UBL4A DSP ARF1 SRP9 YBX3 NUCLEOLIN EBP ARAF RPS5 ACTA1 RPS2 HSPA4 CNBP B2M BAG6 PIBF1 JCAD STRAP RBM10 SNRPN RPL11 AIMP2 RPS3A HSP90AA1 RPS6 ARCN1 RPL7 DDX17 BAG2 RTTN KPNA2 RPS11 H1-6 RAN FXR1 BUB3 PDLIM7 HSPA1B CDC42 MATR3 RPL28 CSRP1 TRAF2 DDX3X PSMA5 ACTN1 HNRNPK PRMT1 SEC13 PSMA1 IGF2BP1 KCTD5 GART LRRC59 OGDH TUBA4A SPTAN1 RPL23 IMPDH2 H2AC14 RPL35A PRDX2 RPSA CLUH PRDX4 PRMT5 TUBA1A SLC16A3 RPS16 RPS25 HNRNPA1L2 KIF21A RPL7A AHSA1 PABPC4 H1-5 EIF2S1 NCAPH SPTBN1 RPS9 HLA-B PABPC1 RPL19 NTPCR MCM3 TRIM49D1 EPRS1 STK38L DHX9 ZFP30 VPS13D RAB1B EEF1G OTUD4 CAPZA1 CTAG2 DYNLL2 SLC3A2 PSMD4 EIF2S3 SLC25A5 RPL4 RNF126 RPL15 SMIM8 RACK1 XRCC5 CEP55 ARF4 NIPSNAP2 PSMD2 SSB ALPG GFPT1 VIM CCT5 MTHFD1 RPS3 TUBB4B HUWE1 MIB1

Column: 13059_2022_2638_MOESM1_ESM.xlsx-Replicate_2-Gene_names
Genes (355): OBI1 LARP1 IGF2BP3 RBM10 HKDC1 MYOF TUBA1A PPP6C RPL23A RPS26 RBM39 PTGES2 MAZ UBR4 CRYBG3 HSPA1B RICTOR KPNB1 PDLIM7 HSPH1 HNRNPH1 MAP4 COG4 HERC1 AIFM1 OTUD4 PUF60 MIB1 PSMC5 HNRNPUL1 HLA-A PCBP1 SPAG5 UACA SLC3A2 PSMD14 RPL35A TAB3 HNRNPA0 KCTD5 TRAFD1 SEC16A PSMD13 DHX9 HSPD1 RPL10A IMPDH2 SF3A3 PRDX2 LMNA TUBA1B RPL4 CPS1 RACK1 HSPA8 RPL27 RPS27L PRRC2C FAU SDF4 RPL38 AIMP2 ALPP RPL27A SYNCRIP PPM1B SLC25A5 CLASP2 CMBL ERH STK38L NPM1 NUP160 RPA2 STK38 KIF11 RAB1B TUBB6 CCDC14 SPIN1 SNRPN PFKFB2 U2SURP PSMA1 MATR3 FASN COMMD9 PCNA CCT3 PSMA5 DDX17 SLC2A1 CEP72 RPS8 RPS14 THRAP3 AURKA SSX2IP PSMD2 ACTA1 CHTF18 TCP1 STUB1 DHX15 PRKDC PFKFB3 RUVBL2 DNAJC7 HNRNPL RPL37A ALPL PTBP1 RPS13 ZFP30 PRPF19 DNAJA1 PRDX4 RTTN RPS4X ARF4 RPL19 DSTN RPL23 CCT5 CCT2 FAT3 PSMD5 PFKL RPL30 HSPA4 ABCE1 LMNB1 EPRS1 C14orf93 NSUN2 RFC5 RPL14 CFL1 DRC9 RPS3 HNRNPF RUVBL1 EDC4 RPS6 RPS3A G6PD SPTAN1 PABPC1 PCM1 RNH1 SF3B1 TRIM33 SDHA HSPA1L SPTBN1 CEP295 PRDX1 CEP131 PTS RPS9 HLA-C HSP90AB1 H4C1 TMPO RPS27 SEC13 PFKM EIF4B HNRNPCL4 FARSA SQSTM1 RPL35 HNRNPK NT5C2 RPS7 H2AC14 RFC4 BAG3 MCM3 DNAJA2 NAP1L1 RNF126 DYNLL2 SRP14 RPL26L1 PKM ARF1 RPA1 MTHFD1 ATP1A1 LSM14A YBX3 TXNDC12 FLNA DYNC1H1 PSMD4 DNAJB6 RPL17 CLNS1A NUCLEOLIN DDX3X KPNA2 RFC2 GFPT1 LOC102724594 RHOA WDR77 ATP5F1B DDX39A MAGEA9 ATP5F1A PSMB2 USP6 RPS25 XRCC6 RBBP7 PRPF8 PLEC CDKN2A CFAP53 RPL6 TCP11L1 CAD RPL18 CCT6A PSMA4 SLC25A3 HUWE1 TUBB2A NME1 PSMD3 MRE11 JAK1 RPA3 HSPA9 TRAF2 RPL3 RPL34 MAP3K7 EIF2S3 PSMD6 RPS10 NUP133 AHSA1 PHB2 PSMA3 XRCC5 RPL8 BAG2 EIF4A1 SSBP1 ACTG1 RPL12 TUBA1C RPL21 PSMD11 CLUH TUFM NPRL3 IVNS1ABP RPS12 HAUS4 PSMC2 RPS16 KNSTRN BAG6 PRKCI FOLR1 RPL13 YBX1 SERBP1 C1QBP POLR2B PRMT5 EEF1A2 IGF2BP1 TARDBP RPL7A CALU MAGED2 RPL24 PABPC4 LRRC31 CEP55 PSMC3 MAT2A NUP93 HSPB8 PRKACA CDC42 RPS2 CLTC FRYL SF3B2 PSMC6 TUBB4B ATP1B3 FXR1 QTRT2 RPS15A UBA52 CLPB MOB2 TAB1 SF3B3 RPL7 GART OFD1 RPS23 RPLP2 HNRNPU RIOK1 CCT7 RPLP1 PRDX6 ANXA2 MVP SNRPD3 RPAIN RPS11 YWHAQ EEF2 MLF1 HNRNPA1L2 CNP RPS20 EEF1G P4HA1 NUBP2 MYCBP RAB6B AASDHPPT HSPA5 RPL11 CCT4 ATP5F1C HNRNPA2B1 PSMA6 TM4SF1 VIM PSMC1 RPL18A HNRNPM BCLAF1 TUBB4A ILF2 HSPA6 RPL10 CNBP SLC1A5 EIF2S1 HADHA RPL15 ATXN2L RAN

Column: 13059_2022_2638_MOESM1_ESM.xlsx-Combination-Gene_name
Genes (153): DDX17 PRDX4 RPL24 SLC3A2 RBM10 DNAJA1 PLEC SNRPD3 PFKFB2 ANXA2 YBX1 RPL11 GFPT1 BAG3 FLNA RPL4 RPL10 KCTD5 TMPO DNAJA2 HNRNPA1L2 RPL18 FARSA CCT2 PPP6C NAP1L1 RPS26 STK38L PSMC3 RPS8 WDR77 RPS11 PRMT5 DHX15 HSPA5 RPA1 DYNC1H1 SLC25A5 LMNA THRAP3 HNRNPU RPL7A KIF11 RFC5 CCT5 PSMA4 RPL10A CAD PRDX1 BAG2 KNSTRN RPS16 HNRNPK AIMP2 VIM RPS13 HUWE1 PSMC2 BCLAF1 SF3B1 ATP5F1A CEP131 IMPDH2 HSPA8 RAN SF3B3 PSMD2 RPA3 MAP3K7 HSPA9 PPM1B RPL23A TAB3 CCT4 JAK1 SERBP1 ATP5F1B PFKFB3 MVP STK38 PCM1 RPL8 OTUD4 RPL13 HSPA1B SSBP1 RPS27 RFC4 RPL3 RUVBL2 PRKDC RPS3 SPIN1 SQSTM1 PSMD6 PSMD5 DDX3X RIOK1 PABPC4 RPL7 HNRNPR RPL18A HNRNPA2B1 RPL37A EDC4 TUFM HSP90AB1 SPTAN1 MYCBP IVNS1ABP RPA2 TRIM33 RPS4X SPTBN1 CCT7 PTS FASN RUVBL1 RPL12 CPS1 PABPC1 EIF2S3 HNRNPM RPS3A PSMD3 RPS20 RPL19 RPS25 EIF4B RPS14 HKDC1 XRCC5 NUCLEOLIN RPS6 RPLP2 MCM3 SEC16A BAG6 SPAG5 HSPH1 XRCC6 EEF2 TAB1 RPS9 DNAJC7 RPLP0 CHTF18 RPL17 HNRNPH1 CLUH RPL27 RPL38 RPS2

Column: 13059_2022_2638_MOESM1_ESM.xlsx-Peptide_quant_of_replicate_1-Gene_names
Genes (367): GFPT1 VPS13D MAP3K7 DDB1 EIF2S2 IMPDH2 CTAG2 YWHAZ EDC4 PDE8B MVP SF3B1 LSM14A MCM3 EEF1G ARHGEF2 TMPO PRKACA RPL4 RPL11 PRMT5 LMNB2 OTUD4 RPS15 PRDX6 CCDC14 EEF2 PRPF8 TAB3 DNAJA2 SPAG5 KIF21A USP9X SNRPD3 PFKL G6PD CYC1 MAGEA1 PCBP2 H1-5 CTPS1 RIOK1 PABPC4 RPL21 JUP HSPA9 CLUH CSDE1 RPL24 UBL4A HSPA1L SEC13 SLC25A1 HSPA8 SKP1 DHX9 P4HA1 RPL12 PSMD14 CCT2 CALU RPS27A MCM7 HSP90AB1 SDHA RPLP1 HNRNPH1 TUBB6 KCTD5 PRRC2C RPS26 MED4 PRDX2 DDX5 STK38 RNH1 RTTN PSMD3 HSPD1 SPIN1 RPL35 PSMA1 NTPCR RPS6 OBI1 PSMD8 TTC1 SLC1A5 PRDX4 MRE11 RPS7 RPL35A ZKSCAN8 UBR4 ATP1A1 SF3B3 XRCC6 PLEC BUB3 HNRNPM SMIM8 RPL19 RPS3 TXNDC12 RPS3A HNRNPK NDUFA8 PIBF1 HNRNPR EEF1A2 BAG3 JAK1 NAP1L4 RPS27 NT5C2 PHB1 RPL17 CTSB BANF1 DSTN SPTBN1 DNAJA1 MYCBP C1QBP CLNS1A RPS20 THRAP3 CDC42 HSPH1 BAG6 EIF2S3 HNRNPL RNF126 MCM5 PSMD2 LMNA RPSA CNP ALPL NAP1L1 PRKACB PRKDC CEP55 SBSN ANK2 RPL27A RBM10 SQSTM1 PSMD4 PSMC1 RUVBL2 RPL7 NCAPH KRT18 RPL34 PFKFB3 PABPC1 CLPB RPL23 DNAJA4 RPL28 ATP5F1A SCYL2 FARSA SF3B2 SRP9 HLA-A RPS4X SLC25A5 HKDC1 PSMA5 ERH AIFM1 B2M TUBB4B PRKAR1A LMNB1 RPL10A RPS16 RFC2 HNRNPF KIF11 PGM3 RPL7A PRMT1 RPL13 HUWE1 DARS1 CSRP1 RPS8 DYNC1H1 RPL38 ATP5F1B TAB1 EPRS1 RPS5 RPS14 DHX15 HNRNPUL1 HSPB8 RPS23 RFC5 RAN PFKFB2 TRAF2 BAG5 CCT6A RPS25 TRAFD1 CAD CNBP RBM39 XRCC5 TARDBP PSMB2 DNAJC7 RPL32 DDX3X NME1 HNRNPAB EIF2S1 DDX17 BCLAF1 CEP131 CPNE1 TUBA1C PSMA4 RPA2 PSMC2 RPLP0 STK38L TFRC RACK1 VIM IGF2BP1 EIF4B MAZ SSBP1 RPL3 NSUN2 PTS ANXA2 PHGDH CPS1 PSMD11 YWHAQ MATR3 TUFM HNRNPU SSB SPTAN1 CEP78 HNRNPA2B1 RPS12 LTBP1 SLC16A3 TUBB P4HB RPL18 PPM1B SEC16A RPLP2 RPL23A BSG APRT HSPA6 STUB1 RPL15 PCM1 RPL31 UQCRFS1 SLC3A2 CRIP1 MSH6 SAE1 FASN FLNA RPS9 ELOB TUBA4A RPS15A RPL36 HLA-C PSMD5 ARCN1 SLC25A6 RPL8 CMBL RPL10 OGDH PFKM PDLIM7 PRPS1 AURKA MTHFD1 RPS13 RPL27 KPNA2 RPA3 RFC4 SLC2A1 PRDX1 GART ARAF PSMA6 CCT5 CFL1 HNRNPA0 AHSA1 CEP295 YBX3 HSPA4 HSPB1 RUVBL1 AIMP2 PSMC3 IVNS1ABP EBP KPNB1 ARF4 PSMD6 PSMC6 RPS10 MIB1 NIPSNAP2 HSPA5 PPP6C LRRC59 CAPZA1 RPL6 KNSTRN CHTF18 WDR77 CEP72 CCDC61 TRIM49D1 PSMC5 RPL18A BAG2 COMMD9 STRAP SPATA7 UPF1 JCAD SF3A3 RPL30 UACA ABCE1 PSMD7 RPAIN PCBP1 RPA1 CFAP53 RPL37A PRPF19 NUCLEOLIN RPS2 YBX1 DSP RPS11 SERBP1 CCT7 FAU CCT4 HLA-B TRIM33 IGF2BP3

Column: 13059_2022_2638_MOESM1_ESM.xlsx-Peptide_quant_of_replicate_2-Gene_names
Genes (335): OBI1 RPS16 HUWE1 PSMC5 RFC4 HLA-A PSMA5 TUFM PSMD5 G6PD AIMP2 BAG2 RPS23 RIOK1 HNRNPA2B1 PFKM RPA2 TXNDC12 RPL37A DNAJC7 PABPC4 BAG6 CLTC RICTOR C14orf93 PRDX6 DYNC1H1 PKM MATR3 ATP1B3 FASN TCP1 PPM1B EEF1G PDLIM7 YWHAQ RPLP1 YBX3 RNF126 NME1 TUBB6 SQSTM1 RPL35 RPS12 CPS1 FLNA AIFM1 RBM10 CEP55 KPNA2 CFAP53 HSPB8 HNRNPL HNRNPK HSPA4 NUP93 RPL23 RPL3 SEC13 IMPDH2 MAGED2 HSPA8 KCTD5 PRDX4 IGF2BP3 MRE11 SF3B1 HNRNPM TRAF2 TM4SF1 H4C1 RPL15 RUVBL2 RAN TRAFD1 NUP160 HSPH1 DDX17 ATP5F1A CMBL RPL7 ATP5F1B PSMD2 PCNA DHX15 STK38 AASDHPPT IGF2BP1 CCT5 SLC25A3 SPTBN1 CLNS1A CCT7 RPS10 SDF4 NUP133 MIB1 RPL34 CCT2 RFC5 CDKN2A RPL4 NSUN2 SPAG5 COMMD9 RPL6 RPS11 VIM RUVBL1 CCT6A HSPA1L PSMC3 GFPT1 CNBP TUBB2A CEP295 MAP3K7 RPL7A ARF4 NUBP2 RPL13 DRC9 HNRNPF PPP6C RPL17 RPA3 HERC1 SPIN1 QTRT2 RPL14 UACA PTBP1 RPL21 RPS15A PSMA3 PSMD14 MLF1 PRDX2 CCT3 AHSA1 HSPA6 PRPF8 PSMD3 RPS9 RPS13 PCBP1 TUBB YBX1 EIF4B CAD HNRNPUL1 RPS25 XRCC6 MTHFD1 PHB2 HSPD1 TMPO PRKCI FARSA PUF60 USP6 DSTN FRYL STK38L COG4 PRRC2C CNP RPS4X SLC2A1 FAT3 PSMC1 RNH1 ANXA2 CDC42 PRKACA RTTN EIF4A1 POLR2B SRP14 RBM39 HSP90AB1 U2SURP DNAJB6 GART TARDBP UBR4 EEF1A2 PSMC6 CFL1 TUBA1C EEF2 LSM14A SLC1A5 PSMA6 RPS20 RPS3 CLPB SDHA RPL11 BAG3 NUCLEOLIN C1QBP ATP5F1C SYNCRIP PCM1 MOB2 HADHA SPTAN1 PSMB2 MAT2A SF3B2 EIF2S3 THRAP3 STUB1 RPS8 RPL30 RPL10A SSX2IP CCT4 LMNB1 NPRL3 PSMA4 ILF2 KRT18 RACK1 RPL10 RPL24 DDX3X SLC3A2 IVNS1ABP MAGEA9 CHTF18 PSMD6 TUBB4B LARP1 RPS7 PRPF19 RPAIN NPM1 RPL27A RPL19 HNRNPU RPS3A RPL27 RPL26L1 PABPC1 HNRNPA0 SNRPD3 FXR1 PRDX1 SF3A3 PSMD13 RPS26 CLUH CEP72 RPL18 CRYBG3 JAK1 RPS27L PSMD4 RPS2 KPNB1 RPS27 ALPL PTGES2 MYOF FOLR1 TAB1 SLC25A5 HAUS4 PRMT5 TRIM33 BCLAF1 RPL12 AURKA ABCE1 ALPP RPS6 RPL8 RPL35A PFKFB2 DNAJA2 ERH EDC4 PTS CEP131 SEC16A EIF2S1 MAZ MAP4 NT5C2 RPS14 SF3B3 NAP1L1 TAB3 SERBP1 MCM3 P4HA1 RPA1 HSPA5 RFC2 DNAJA1 CALU RPL38 XRCC5 PSMC2 PFKFB3 OFD1 PFKL TCP11L1 CCDC14 PLEC KIF11 KNSTRN RPL18A RPL23A LMNA MYCBP PSMD11 EPRS1 PRKDC MVP HSPA9 RPLP2 DHX9 HKDC1 SSBP1 LRRC31 HLA-C ATXN2L OTUD4 PSMA1 FAU WDR77 ATP1A1
